Source: Rummagene, which extracts columns of genes from supplementary tables. Genes are given as human symbols even where the study used another organism, and not in the table's order.

Genes (12): EMILIN1 COL1A1 CTSG COL12A1 TBXT TEAD1 SMAD6 ACTN3 CCL2 COL5A1 GC IGF2
Column: 40798_2022_Article_522.nxml--Unnamed_0
Caption: total number of injuries, with muscle, tendon, ligament, and bone are presented in Table **4**  Negative binominal model of genetic variants and total number of muscle, tendon, ligament, and bone-related injuriesp valueInterceptCOL5A1NOGGINCOL1A1ACTN3SMAD6EMILIN1CCL2IGF2COL12A1

Genes (8): SMAD6 COL12A1 IGF2 COL5A1 EMILIN1 COL1A1 CCL2 ACTN3
Column: 40798_2022_Article_522.nxml--Muscle

Paper: PMC9554075
